Paper: PMC7212409
Gene lists read by software from the paper's tables and supplementary files (Rummagene). Names were converted to human gene symbols, whatever the organism studied; row order is not kept.

Column: fgene-11-00423.nxml--Gene_symbol
Caption: 15 scores based on Cytohubba analysis were identified as hub genes (Figure 5E and **Table 1**)  The expression analysis of the top 15 hub genes with the highest interaction degreeCXCL8IL1BCCL2CXCL11PTGS2CXCL10APOBTIMP1LCN2DPP4CXCL9SLC2A2CXCL5APOA4IL1RN
Genes (15): APOA4, APOB, CCL2, CXCL10, CXCL11, CXCL5, CXCL8, CXCL9, DPP4, IL1B, IL1RN, LCN2, PTGS2, SLC2A2, TIMP1
